Paper: PMC6308325
Gene lists read by software from the paper's tables and supplementary files (Rummagene). Names were converted to human gene symbols, whatever the organism studied; row order is not kept.

Column: Table_7.XLSX-Supplementary_table_7-Table_S7_Differentially_expressed_genes_in_alive_and_dead_subjects_of_cluster4
Caption: (Supplementary Table 6). A list of differentially expressed genes is shown in Supplementary Table **7**  Click here for additional data file
Genes (260): ABCB11, ABCB4, ABCC12, ABCG5, ADA, ADH1B, ADH1C, AGT, AGXT, AIPL1, AIRE, ALB, ALDH1A2, AMBP, ANKRD55, APOBEC2, APOC4, AQP4, AQP9, ARHGDIG, ARL5C, ARMH1, BAAT, BCO2, BDKRB1, BEND4, BEND5, C11orf87, C14orf39, C1QTNF9B, C22orf31, C4orf50, C9, CACNA1I, CACNA2D2, CALML6, CAMK2B, CARMIL2, CBFA2T3, CCL19, CCR9, CD1A, CD1C, CD247, CD3D, CD3E, CD79A, CD8B, CELA1, CHGB, CHI3L2, CHRNA2, CHRNA3, CHST8, CLCNKB, CLDN15, CLDN8, CPA1, CPA4, CPLX3, CRB2, CREB3L3, CRHR1, CRIPTO, CSRP3, CTSV, CYP2C9, CYP2E1, CYP3A7, CYP7A1, DDX43, DMRT2, DNAH8, DPEP3, DPPA4, EDN3, ELAPOR1, ELAVL2, ELOVL4, EREG, F10, F12, F5, FAM162B, FAM163A, FAM9C, FBN3, FGA, FGF17, FGF18, FGF9, FMO3, FMO5, FMR1NB, FOXN1, GALNT8, GCSAM, GDF3, GFPT2, GJB2, GNG13, GRAP2, GRM4, GSG1L, GTSF1, HEMGN, HP, HPR, HPX, HSD17B6, IGDCC3, IGFALS, IGFBP1, IGLL1, IGSF1, INHBC, INPP5J, IRAG2, ISL1, KCNA2, KCTD4, KLHL14, KLRG2, KREMEN2, KRT16, KRT6B, KRT72, KRT73, LCK, LCN12, LHX9, LMAN1L, LRRN3, LRRN4, LTB, MAGEA8, MAGEC3, MC5R, MIXL1, MLXIPL, MUC15, MYCN, MYRF, NANOG, NLRP4, NPTX1, NR1I2, NR5A1, NRG4, NTF4, ORM1, OTC, P2RX2, PABPN1L, PAQR9, PASK, PAX1, PAX9, PCDH15, PDIA2, PENK, PHEX, PHOX2A, PI3, PIPOX, PLA2G2A, PLEKHD1, PNMA8B, POMC, POU5F1B, PRAP1, PRG4, PROCR, PROZ, PRSS16, PTGIS, PTPRCAP, PTPRQ, PTPRT, PVRIG, RAG1, RBM46, RD3, RDH16, REC114, REG1A, RSPH6A, RTP5, S100A12, S100A8, S100A9, S100Z, SAA2, SALL4, SBSN, SCGB1D2, SERPIND1, SERPINE3, SEZ6, SFTPA2, SFTPB, SFTPC, SFTPD, SH2D1A, SIT1, SLC12A3, SLC1A7, SLC25A47, SLC27A6, SLC30A10, SLC32A1, SLC46A2, SLC5A5, SLC7A3, SLC7A4, SLCO5A1, SLIT1, SMTNL2, SPDEF, SYT4, TARP, TBC1D10C, TBX1, TCERG1L, TCF7, TCL1A, TCL1B, TDO2, TDRD1, TERB1, TFDP3, TFF3, TFR2, TG, TGM1, TM6SF2, TMEM151A, TMIGD2, TPO, TRAT1, TSHR, TTC24, TUBA3D, TUBB8, UGT1A4, UMODL1, UPK3B, UTS2R, VSIG1, VSIG8, VTN, WT1, ZAP70, ZBED2, ZG16B, ZNF492, ZNF534, ZNF578, ZNF676, ZSCAN1

Column: Table_3.XLSX-Supplementary_Table_3-Unnamed_7
Caption: Comprehensive analysis of the immune landscape of 9,640 tumors across **3**  Click here for additional data file
Genes (64): ACVR2A, ADAMTSL4, ANKRD36C, ARHGAP5, BMPR2, BRAF, BRD8, C12orf42, CANX, CCR3, CDC27, CHEK2, CTRL, DNAH7, DOCK3, DOCK8, EEF1B2, EGFR, FAM47C, FGFR3, GABRG1, GPX1, GRP, HACD1, HASPIN, HRAS, HRCT1, IDH1, IL32, KLHL30, KRAS, KRT75, KRT8, KRTAP4-11, LRRN2, MSH3, MSN, MTR, MTX1, MUC21, MUC5B, NRAS, PGM5, PIK3CA, QKI, RMDN2, RNF43, RPL22, SLC3A2, TCERG1, TCF15, TEAD2, TEKTL1, TNRC6A, TP53, TRIM51, TSPOAP1, TTN, TVP23C, WDTC1, ZBTB20, ZC3H11A, ZFPM1, ZNF837

Column: Table_2.XLSX-Supplementary_Table_2-Unnamed_1
Caption: chemoattractant genes specific to each immune cell type obtained from literature survey (Supplementary Table **2**)  Click here for additional data file
Genes (6): CCL20, CCL23, CXCL12, CXCL2, CXCL9, MIF

Column: Table_2.XLSX-Supplementary_Table_2-Unnamed_2
Caption: chemoattractant genes specific to each immune cell type obtained from literature survey (Supplementary Table **2**)  Click here for additional data file
Genes (6): CCL19, CCL3, CCL8, CXCL10, CXCL11, CXCL13

Column: Table_2.XLSX-Supplementary_Table_2-Unnamed_3
Caption: chemoattractant genes specific to each immune cell type obtained from literature survey (Supplementary Table **2**)  Click here for additional data file
Genes (6): CCL19, CCL21, CCL7, CXCL10, CXCL11, CXCL8

Column: Table_2.XLSX-Supplementary_Table_2-Unnamed_4
Caption: chemoattractant genes specific to each immune cell type obtained from literature survey (Supplementary Table **2**)  Click here for additional data file
Genes (7): CCL13, CCL2, CCL21, CCL3, CCL4, CCL5, CXCL9

Column: Table_2.XLSX-Supplementary_Table_2-Unnamed_5
Caption: chemoattractant genes specific to each immune cell type obtained from literature survey (Supplementary Table **2**)  Click here for additional data file
Genes (6): CCL23, CCL25, CCL3, CCL4, CCL8, CXCL9

Column: Table_2.XLSX-Supplementary_Table_2-Unnamed_6
Caption: chemoattractant genes specific to each immune cell type obtained from literature survey (Supplementary Table **2**)  Click here for additional data file
Genes (6): CCL20, CCL3, CCL5, CCL7, CXCL10, CXCL12

Column: Table_2.XLSX-Supplementary_Table_2-Unnamed_7
Caption: chemoattractant genes specific to each immune cell type obtained from literature survey (Supplementary Table **2**)  Click here for additional data file
Genes (6): CCL13, CCL17, CCL3, CCL4, CCL5, CXCL11
